Paper: PMC10102853
Source: Rummagene, which extracts columns of genes from supplementary tables. Genes are given as human symbols even where the study used another organism, and not in the table's order.

Column: 1361.nxml--Transcription_factor
Caption: in the rewiring of the transcriptional modules associated with the different Abi treatment outcomes (**Table 1**)  TFs specific to rewired modulesCEBPEGATA1GLI1KLF1PRRX1NFE2MXD1ZNF3MYBZNF91IRF4PAX6NR1H4ELK3ZNF181KLF10ZFP3ZFHX2TAL1ZSCAN22EPAS1ZNF174TFAP4RUNX1BATF3ZNF526SOX1ZNF574ID2ZNF286ARBAKZNF519SNAI2
Genes (33): BATF3 CEBPE ELK3 EPAS1 GATA1 GLI1 ID2 IRF4 KLF1 KLF10 MXD1 MYB NFE2 NR1H4 PAX6 PRRX1 RBAK RUNX1 SNAI2 SOX1 TAL1 TFAP4 ZFHX2 ZFP3 ZNF174 ZNF181 ZNF286A ZNF3 ZNF519 ZNF526 ZNF574 ZNF91 ZSCAN22

Column: can-22-1910_supplementary_file_3_suppsf3.xlsx-TableS8-driver
Caption: Supplementary File 3: Excel file with Supplementary tables S6 - S9  Click here for additional data file
Genes (50): CEBPE DNMT1 E2F1 ELK3 EPAS1 FOXL1 FOXN1 GATA1 GLI1 HOMEZ IKZF1 IRF4 KDM2A KLF1 KLF10 LEF1 MNT MSC MXD1 MYB NFE2 NR1H4 PAX6 PRRX1 PRRX2 RBAK RUNX1 SNAI2 SOX1 SOX8 TBX6 TFAP4 THAP9 ZBTB33 ZFHX2 ZFHX4 ZFP3 ZKSCAN5 ZNF174 ZNF181 ZNF3 ZNF519 ZNF526 ZNF574 ZNF596 ZNF674 ZNF692 ZNF765 ZNF91 ZSCAN22

Column: can-22-1910_supplementary_file_3_suppsf3.xlsx-TableS9-Cluster
Caption: Supplementary File 3: Excel file with Supplementary tables S6 - S9  Click here for additional data file
Genes (16): CEBPE DNMT1 E2F1 EPAS1 GATA1 IKZF1 KLF1 MSC MXD1 NFE2 NR1H4 PRRX1 PRRX2 RUNX1 SNAI2 ZNF174

Column: can-22-1910_supplementary_file_4_suppsf4.xlsx-TraRe_ChIP_Enrichment_stats-Unnamed_0; can-22-1910_supplementary_file_4_suppsf4.xlsx-TraRe_rewired_regulon_with_Chip-TF; can-22-1910_supplementary_file_4_suppsf4.xlsx-GRNboost2_ChIP_Enrichment_stats-Unnamed_0; can-22-1910_supplementary_file_4_suppsf4.xlsx-GRNboost2_edges_and_ChIPseq-TF
Caption: Excel file with regulon edges and ChIP-seq enrichment scores for TraRe, GRNboost2 and ARACNE-AP  Click here for additional data file
Genes (32): DNMT1 E2F1 EPAS1 GATA1 GLI1 HOMEZ IKZF1 IRF4 KLF1 KLF10 LEF1 MNT MYB NFE2 PAX6 RBAK RUNX1 SNAI2 SOX8 TFAP4 ZBTB33 ZFP3 ZKSCAN5 ZNF174 ZNF3 ZNF519 ZNF574 ZNF596 ZNF674 ZNF692 ZNF765 ZSCAN22

Column: can-22-1910_supplementary_file_4_suppsf4.xlsx-ARACNE_ChIP_Enrichment_stats-Unnamed_0; can-22-1910_supplementary_file_4_suppsf4.xlsx-ARACNE_edges_and_ChipSeq-TF
Caption: Excel file with regulon edges and ChIP-seq enrichment scores for TraRe, GRNboost2 and ARACNE-AP  Click here for additional data file
Genes (30): DNMT1 E2F1 EPAS1 GATA1 GLI1 HOMEZ IKZF1 IRF4 KLF1 KLF10 LEF1 NFE2 PAX6 RBAK RUNX1 SNAI2 SOX8 TFAP4 ZBTB33 ZFP3 ZKSCAN5 ZNF174 ZNF3 ZNF519 ZNF574 ZNF596 ZNF674 ZNF692 ZNF765 ZSCAN22

Column: can-22-1910_supplementary_file_4_suppsf4.xlsx-ARACNE_edges_and_ChipSeq-targets
Caption: Excel file with regulon edges and ChIP-seq enrichment scores for TraRe, GRNboost2 and ARACNE-AP  Click here for additional data file
Genes (661): ABTB1 ACACA ACAP1 ACKR3 ACO2 ACTA2 ACTN4 ADAM12 ADAMTS10 ADAMTS17 ADAMTS2 ADAMTS6 ADGRA2 ADGRG3 ADGRL2 AEBP1 AGAP2 AHSP ALAS2 ALDH1L2 ALOX5 ALOX5AP AMPD1 ANK1 ANKRD55 ANKZF1 ANO6 AP1M1 APOBEC3A APOBR APOL6 ARAP1 ARHGAP11B ARHGAP21 ARHGAP23 ARHGAP25 ARHGAP31 ARHGAP9 ARHGEF16 ARHGEF17 ARHGEF6 ARL4C ARPC2 ASF1B ASNS ATAT1 ATP10D ATRIP AZU1 B3GNT9 BAIAP2 BGN BIN2 BMP4 BPGM BPI BTBD19 BUB1B C11orf21 C19orf38 C1R C1S C1orf116 C1orf198 CA1 CALD1 CALHM2 CALHM5 CAMSAP3 CAVIN3 CCDC68 CCDC69 CCDC8 CCDC80 CCDC88B CCL5 CD164L2 CD180 CD19 CD244 CD248 CD27 CD37 CD38 CD48 CD52 CD53 CD6 CD72 CD93 CDA CDC25A CDC25C CDC42EP1 CDC50A CDH11 CDH5 CDT1 CEACAM3 CEACAM4 CEACAM8 CELF2 CENPM CERCAM CFAP276 CHI3L2 CHST11 CHST15 CHST3 CHSY3 CIBAR2 CLC CLEC11A CLEC12B CLEC14A CLEC1A CLEC4C CLEC4D CLEC4E CLMP CNN3 CNOT9 CNRIP1 COG1 COL11A1 COL12A1 COL16A1 COL21A1 COL24A1 COL3A1 COL4A1 COL4A2 COL5A1 COL5A3 COL6A1 COL6A3 COQ4 CORO1A CR1L CRIM1 CRTAP CSF1 CSF2RB CSF3R CSGALNACT2 CSPG4 CST7 CTHRC1 CTSG CTSS CTSW CXCR2 CYBRD1 CYP26B1 CYP4F3 CYTIP DAAM2 DAGLB DAPP1 DCHS1 DDX51 DEDD2 DENND4A DERL3 DNAI4 DNAJC30 DNTT DOCK10 DOCK11 DOCK2 DOCK9 DOK2 DPPA4 DRAM1 DYRK3 DZIP1L E2F2 EFEMP2 EFHD1 EGFL6 EHD2 EIF1AX ELANE ELOVL3 EMC4 EMILIN1 EMP1 EMP3 ENG ENOX2 ENPEP EOGT EPB41L2 EPB42 EPHA2 EPS8 EPX ESAM EVA1A EVI2B FABP3 FAM110D FAM111B FAM133B FAM217B FBN1 FBXL18 FBXO33 FCAR FCGR2B FCGR3B FCN1 FCRL1 FCRL2 FCRL5 FERMT2 FGD3 FGF11 FGR FKBP7 FKBP9 FLRT2 FLT1 FMNL3 FNDC3B FPR2 FSCN1 FYB1 G3BP1 GALM GALNS GALNT1 GALNT6 GAPT GAS6 GBP5 GJA1 GLG1 GLIS2 GLS GLS2 GLT8D2 GMCL1 GNB4 GPR146 GPR173 GPR65 GPR68 GPX7 GPX8 GRAP2 GRIK5 GSK3A GTPBP3 GYPA GYPB H2AC20 HAAO HBA1 HBA2 HBB HBD HBM HBQ1 HBZ HCK HCLS1 HDAC1 HECTD2 HEG1 HEMGN HEPH HHIPL1 HK3 HLA-DOB HSPB8 HTRA1 ICAM4 ID3 IFFO1 IFIT1B IFITM10 IFITM3 IFRD1 IGFBP4 IGLL5 IL16 IL18RAP IL2RG INCENP INHA INKA1 INPP5D IQGAP3 ISYNA1 ITGA5 ITGA7 ITGAL ITGB2 ITGB7 ITK JAML JCAD JCHAIN KANK2 KBTBD2 KCNAB2 KCNMB1 KCTD10 KIF21B KIF3A KIFC3 KLF13 KLHL26 LAMA4 LAMB2 LASP1 LAX1 LAYN LCN12 LCN2 LDB2 LEPROT LGALS1 LGALS12 LHFPL2 LILRA2 LILRA3 LILRA5 LILRA6 LILRB2 LINGO1 LMNB2 LOX LPAR1 LPL LRFN1 LRP1 LRRC32 LST1 LTF LY9 LYZ MAP4K1 MAP4K4 MAPK8IP1 MARVELD1 MAT2B MBNL1 MCAM MCEMP1 MCM4 MDFI MDFIC MEFV MEI1 MFAP2 MFSD2B MGAM MKNK1 MMP11 MMP14 MMP19 MMP2 MMP8 MNDA MPEG1 MPO MR1 MRAS MRC2 MRPL4 MS4A3 MSN MSRB3 MSTO1 MVP MXRA5 MXRA7 MXRA8 MYCT1 MYL4 MYL9 MYO1E MYO1F NAB2 NAPB NCF1 NCF2 NCF4 NCKAP1L NCKAP5L NDUFA3 NEIL3 NES NFAM1 NIBAN3 NID1 NID2 NIT1 NKG7 NLRP12 NOD2 NOP56 NOTCH3 NRM NRP2 NRXN2 NUDT17 NUGGC NUSAP1 NYNRIN OAT OLFM4 OLFML1 OLFML2B OLFML3 OPTN OR6K3 P2RX1 P2RY13 P2RY8 PADI4 PAFAH1B1 PALD1 PALLD PAM PAPSS2 PAQR9 PARVG PDCD2 PDE4A PDGFRB PDLIM7 PEA15 PEAR1 PEX16 PHF6 PHLDB1 PHYHD1 PIDD1 PIERCE1 PIK3CD PIK3CG PIK3R5 PIP4P2 PLAC8 PLCB2 PLEK PLEKHA2 PLEKHG1 PLEKHG2 PLEKHH1 PLK2 PLSCR4 PLVAP PLXND1 PMP22 PNN POGLUT2 PPIC PPIL3 PRC1 PRF1 PRG2 PRG3 PRKCB PROK2 PROS1 PRSS57 PRTN3 PSTPIP1 PTGER2 PTGIR PTGIS PTPN12 PTPRC PTPRM PXDC1 RAB31 RALGAPA1 RALGAPB RASGRP2 RASGRP4 RASSF5 RBM38 RCN3 RCSD1 RETN RFTN1 RFTN2 RGCC RGS18 RHAG RHOT2 RIN1 RNASE2 RNASE3 ROGDI RPL30 RPL7L1 RTN3 RUSC2 S100A12 S100A16 S100A4 S100A6 S100A8 S100A9 S1PR1 S1PR4 SARDH SASH3 SCARF2 SEC14L3 SEC14L4 SEC23A SELL SEMA3G SEMA4C SEMA7A SEPTIN11 SEPTIN6 SERINC2 SERPINE2 SERPING1 SERPINH1 SFXN3 SH3BGRL SH3BP1 SH3GL1 SH3PXD2B SHANK1 SHC1 SHROOM4 SIGLEC14 SIRPB1 SIT1 SLA SLAMF7 SLC12A4 SLC22A16 SLC25A22 SLC27A5 SLC29A1 SLC43A3 SLC4A1 SLCO4C1 SLFN11 SLFN12 SLFN14 SLIT3 SMIM10 SMIM12 SMIM14 SNCA SNX7 SPATA18 SPDYE3 SPHK1 SPN SPNS3 SPRED1 SPRR1B SPTA1 SPTB SRCAP SRGAP2B SRGN SRPX SRSF3 ST3GAL2 STARD9 STING1 STOM STX11 SULF1 SULF2 SYDE1 SYNDIG1 SYNE3 SYNJ2BP-COX16 SYVN1 TAF6L TAGAP TAMALIN TARM1 TBC1D2B TCF19 TCL1A TCOF1 TDP1 TEK TENT5C TESPA1 TGFB1 TGFB1I1 THY1 TIMP2 TIMP3 TK1 TLR2 TLR8 TMC8 TMCC2 TMEM106A TMEM119 TMEM156 TMEM176A TMEM184A TMEM45A TMEM50A TMEM71 TMLHE TNFAIP6 TNFRSF10C TNFRSF13B TNFRSF17 TNS1 TNS3 TOM1 TOP2A TPRN TRAF3IP3 TRAF4 TRAM2 TRIM10 TRIM36 TRIM38 TROAP TSPAN18 TSPAN32 TSPAN4 TTK TUBB6 TYMP TYMS UACA UBE2R2 UNC13D UNC5B USP43 UVSSA VCAN VEGFC VNN2 VPREB1 VPS37C VSIR VSTM1 VSTM4 WAS WDFY4 WIPF1 WWC1 YJEFN3 YPEL4 ZAP70 ZFAND1 ZFP36L1 ZMAT3
